Source: Rummagene, which extracts columns of genes from supplementary tables. Genes are given as human symbols even where the study used another organism, and not in the table's order.

Genes (1540): PCSK9, NUS1, PTGS2, NQO1, SQLE, KLRK1, DMD, GPR174, CYTH4, ABRACL, DOCK10, SMPX, GRM8, GPR132, GPR18, POLR3GL, AIFM3, SLC49A3, B4GAT1, ENPP2, CTNNA3, JPT1, OTOG, SLC5A4, KLRF1, SLC25A4, RNASE4, GPSM1, ASPHD2, CHRM2, TPST2, KCNK10, KCNAB2, VSIG4, ADGRE5, ITGA7, FLI1, NIBAN1, RBPMS, XCR1, ARRDC2, HSF2BP, TOR4A, NCK1, FHL3, MFAP4, LPCAT2, OLFML2B, COPRS, PYGM, PPP1R1B, MLEC, SLC38A8, LIMS2, ZNF503, CILP, ANKDD1B, SLC38A5, ANO1, SLC17A9, PRPH, FCN2, BNC2, NCAPG, CENPU, TCIRG1, EEPD1, PKP1, PDE7A, NFATC2, ERAP2, MEIS2, ASB5, SOSTDC1, TMSB4X, KLHL4, CDCA3, DLC1, SRPK3, LY6E, RNF150, COL28A1, PHLDB2, RASAL3, ADD2, RYR2, CEACAM7, MTSS2, KIF20A, PIK3CD, SLC2A4, RGMB, SSBP4, CD84, PVRIG, RGS2, PREX2, ST8SIA4, AFF3, SESN3, TPX2, MAPK4, MYO1F, FMNL1, GPR20, EPHB2, SLAMF7, BICC1, OTULINL, PTPRZ1, RHOH, CCDC88C, MYH3, WDR87, KIF12, TRAFD1, KRT18, DES, MEOX2, CHSY1, SYT14, ABCC2, HOPX, MRO, LAMA2, MAPK10, LCN2, GAS1, PTTG1, NSG2, PCNA, GPT, TAFA5, SELPLG, KIAA0408, MVB12B, TGFB1I1, FBL, HSPB7, CLSTN2, KIF20B, OXCT2, IDUA, AR, NPTX2, KCNA1, KCNE4, SCN7A, PLXNB3, KCNIP1, SSR1, SH2D2A, ABI3BP, DOK2, ORAI1, ATOH7, DRP2, AADAT, PTPRR, HIVEP3, MAP1LC3A, RNF208, CYBB, MELTF, TMTC2, PTPRCAP, TMEM82, SLIT3, RASA3, PRDM8, PCDH17, PTPRC, THOP1, CNN1, ABLIM3, H2AX, DPYSL5, ANKRD44, LGALS12, JAKMIP1, DENND1C, HAND2, SLC5A9, ACAT2, SLC13A2, GPAT3, ITGAM, PVR, LYZ, ABLIM2, STUM, EFNA5, ACSS1, NDUFAF1, CNR1, TTC36, PLEKHF1, MAGI1, NRP2, SFMBT2, RNF112, SERPINF1, GPR171, SALL2, RAB27A, TTLL11, CAVIN1, CADM2, GPR183, TIFA, ADRA2B, NELL2, GALR2, IGFBP4, MCF2L2, PTAFR, DTNA, NPRL2, IQGAP1, LRRTM3, CNNM1, CDHR5, FYN, NPL, WAS, P4HA3, TBX21, ZNF185, FA2H, ADIRF, SLC51A, HOXC6, RCSD1, RASSF2, PNPLA2, TPM4, MACROD1, GSTA3, ACSS3, ACHE, SCN11A, GATA3, SIPA1, HOXB4, EBF1, NEDD4L, FERMT2, DEF6, ARHGEF28, RAB6B, RBPMS2, PDLIM3, DUOXA2, SLC35F5, TVP23B, UCP2, ARHGDIB, IL12RB1, NOP56, ACSL6, ARMC9, CHRNA3, SPTB, SPEG, ARSD, ADHFE1, SNAP91, RSAD1, TACR2, PRF1, RET, NAP1L3, PPIF, ADCY3, ARRB2, EPHX1, PLCB2, DHRS7, JPH2, GPX2, ENTPD3, RASGEF1C, SEC16B, HCLS1, FRY, HTR6, KCNQ4, ACVR2B, CTNNA2, TM6SF2, MTHFD2, MAP4K1, SPARC, FGF1, ADRB1, BRIP1, GIMAP6, APBA2, DUOX2, GZMK, RDM1, CES2, NPR1, TPM1, OSR1, PCP4L1, SAMD3, PIK3AP1, PLA2G2A, RAB3B, CACNA2D1, ATP1B2, TAGLN, ACTN2, SH2D1B, VCAN, PLAGL2, CD86, DPEP2, NBEAL2, DUSP4, CYRIA, TSPAN2, TRIP6, PLIN1, TMEM176B, PFN2, DNAL1, NRCAM, MSMO1, TDRD6, CCNF, TTYH2, KCNQ5, SERPINB9, GLDN, TRPC3, TDRD10, PDX1, NR1D2, NRROS, LPXN, GALNT16, DMRTA2, ADAMTS12, EVI2A, EDN1, UBASH3A, HELB, THSD4, THEMIS, SLC26A3, TBC1D10C, ITGA9, CCDC88B, LRTM1, PRKAR1B, P2RX7, CD3E, CALR, PCDH10, PC, NUCB2, SLC23A1, SDK1, SP140, KIT, BMPR1B, CDC42SE2, CARD16, NUP210, ACSF2, MAP1A, COL5A3, LRP4, PAMR1, SCN2B, FXYD5, MEIS1, SLC25A45, IKZF1, CGAS, TBCEL, MYORG, APOC1, IPCEF1, AKNA, IKZF3, CORO1A, WSCD2, ABCG4, AGTRAP, CDON, FLRT1, KCNN3, UNC13D, IL1RAP, G0S2, FIGNL1, LARP6, TMEM63C, HOXB5, PLBD1, CA10, CCR5, FANCD2, KCNMB1, MINDY4, UNC13C, CAP2, KLF15, PARM1, CLDND2, CSMD2, MYC, NCAPH, CD69, CCL24, CDH2, LGI2, NCAM2, MSR1, HSP90AA1, AGT, ACACB, TFCP2L1, PDIA4, MTUS2, SLC27A2, GRIK3, MYLK, PARP15, GLI3, RBM24, AIF1, PLCL1, STC1, LRP3, COMT, CNGB1, ODAD2, FSTL5, HMCN1, GRIA1, GLIS1, ARL4A, CXCL11, PENK, SLC29A1, CACNA2D3, NR2F2, TMEM86B, SGCA, SNX10, RUSC2, CRY2, PDE4B, TSPAN12, GINS4, BATF, CKM, ADGRF5, ITGAX, ARHGAP8, ATP1A3, KCNB1, ATP8A2, ZMYND15, GFOD1, CTNNAL1, COL4A3, ZNF560, VAMP1, CHST11, ARHGEF37, CDKN2A, NEFL, SPC24, TMT1B, ETS1, APOBR, NIPAL4, PTPN7, KCNA2, HCST, CRYM, PCLO, P2RX5, SLITRK5, NMNAT2, GABBR2, RUNX1T1, SLC24A2, CD14, HAAO, MAP1B, DCC, PDK2, MYOF, PRNP, SNAP25, FAM111B, RFTN1, SPRY1, LRRC10B, FGR, PTPN14, ASNS, NGFR, CDH20, TMEM151A, NHSL1, HAND1, PCK1, CHRDL1, PLXNC1, KIAA1217, MYL9, PPFIA3, ITPRIPL1, SYN3, BAIAP2L1, WFIKKN2, ASF1B, GPT2, CD44, IGSF22, DMTN, FHL5, PDE8B, HSD17B2, E2F8, IL10RA, ADRA1A, MCAM, GPAM, STXBP1, DUOX1, ZBTB1, SMLR1, ZDHHC19, UNC80, DCLK2, TAGLN3, HYOU1, ST8SIA3, DPP6, SUSD3, FCHO1, PYCR1, GALNT3, CST7, PPP1R14A, FILIP1, TIMP4, UHRF1, PDGFC, TRIM59, PPM1E, MYH15, KRT7, CYTIP, WWTR1, ATP10A, MUC20, GRAP2, TNS1, PXYLP1, PCSK2, MYADML2, CDO1, CCR9, EPHA5, CADPS, PRELP, MN1, SMARCA1, CNTN6, SMAP2, KLHL6, DSC3, BMF, LIN7B, LAMB2, TNFSF8, FGF12, FLRT3, PARVG, CD52, BUB1B, RUNDC3B, UNC5D, SLA2, IKZF2, CARD11, RGS6, CAMK4, RUNX3, LGMN, CECR2, SLC10A2, ARAP2, PPP1R16A, ZNF217, ITIH5, STON1, ASPA, AGAP2, C1R, MAPK8IP2, PIM2, GRIN2A, CNTN1, BMP8A, STXBP6, TRPM5, IMMP2L, ACTG2, XCL1, HTR2A, MMP16, ADAMTS14, ADAM17, GHR, CTH, OSBPL1A, APBB1IP, DDR2, RIPOR2, B2M, RGS3, LUZP2, DUSP26, CARD9, KCNA6, OSR2, EHD2, CLCN5, ZNF704, DMPK, F11, LRP8, RASL11B, TMEM71, GLP1R, RPL36A, MAGI2, CD300C, CHADL, CELSR3, MAPK11, FBN2, SNX33, ARHGAP42, CRYAB, CCDC120, DMXL2, ADAM23, ERBB2, GOLT1A, PIK3IP1, MAF, CEACAM8, TACSTD2, STARD4, DUSP2, GNAO1, SULT1B1, CTSS, KCNQ3, TIPE2, PRUNE2, SMYD1, GIMAP4, CD163, SLAIN1, CCS, TTLL7, TRERF1, SH2D3C, CALD1, MAP3K1, NPR3, SLC16A2, LYN, TUB, OLFM2, AQP1, APOBEC3H, ZNF135, ZNF831, IRAG1, RNF224, ITGB2, FMO5, ST3GAL6, RPIA, SNCAIP, SYNPO2, AGPAT5, RTKN2, RAPGEFL1, ARHGEF26, GRIN3A, RGMA, CASP8, MCM2, SYP, RAB37, TRIM21, SIRAL2, FAM78A, DLG2, GFI1, SERTAD4, MOXD1, ZDHHC13, PPP1R3F, CTSF, RASSF1, ATP2B3, IL11RA, ITGB7, CBLN3, TRAF1, HS6ST3, IL2RB, RPA2, PCDH9, PTPRS, ETV3L, LSP1, LIG1, RASGRP1, ESRP1, GRB14, VIP, RORB, RUNX2, HASPIN, TRPC4, WFDC2, BCKDHA, PRKD1, TNFRSF17, CSAD, PRR5L, TRPM4, SLC2A7, HES7, TSHZ2, CIMAP2, CADPS2, TGM2, P2RY14, SERPINB1, JCHAIN, CXCL6, PCP4, VOPP1, RIMS1, HECTD2, RASGRF2, SEMA4D, SOAT2, CD109, AADAC, AGAP1, SRGN, RIC3, SMTN, RHBDL2, BAG2, SLFN5, TBXAS1, ITGBL1, RFLNB, PGM5, THRB, ACOT7, CHAD, GEM, SLC16A1, PDLIM7, NR1D1, CNKSR2, STRIP2, BIN2, VAT1L, FLVCR2, KIF14, FAM13C, DOCK9, ORC1, PLPPR2, CACNB2, ABO, MYOM2, FLNA, NRXN2, VSTM2A, CAPN2, SLAMF1, DPEP1, GSDME, CCR2, CD2, ARL11, TNS2, NFATC4, NR3C2, WNK2, DENND2D, KIAA2012, MCM4, TAC1, C3, GAB3, ERICH3, PPP1R18, ITGA4, IDO2, KNTC1, HES3, OSGIN1, GPR68, POSTN, FADS2, CASQ2, KLRB1, LRRN3, L1CAM, ANP32E, SLN, TTC39C, DUSP22, C1S, CAMKV, TPSG1, NFIL3, CD36, SORBS1, PTPRN2, DYRK1B, IL5RA, IL18RAP, SLAMF6, IL18R1, FREM1, RGS19, TXK, B4GALNT1, NKX2-3, OGN, RGL3, HSPB8, LRP12, HGD, RBP4, CD24, DCHS2, TENM4, PRKG1, NT5C1A, ZFPM2, ULK1, RASGEF1A, SLC52A3, MSN, PSD, RASSF5, CALML3, RTN2, FIGN, CFL2, ACSL1, SLC36A4, HOXB3, PCDH18, MPRIP, LCP1, PF4, FRZB, TMEM253, COL4A6, MOB3A, ADAMTS13, DAAM2, CHAT, PNLIPRP2, ADORA2A, TNNI2, KIF1A, ABCB1, AQP7, LRIG1, IL2RG, PLCB1, POPDC1, TOX2, PRC1, NTNG2, EFR3B, PTPRT, ARHGAP9, DBH, DMGDH, MMS22L, KNDC1, MXRA8, CD3G, FRAS1, BLM, CHP2, TLE1, RRP1B, SYN2, CD3D, RASD2, NDRG4, PHGDH, LIX1, SCN3A, GPRC5B, NID2, BEND4, GRIK1, NCKAP1L, TMOD1, FLT3, EHF, TAS1R2, CHN1, GPBAR1, ZCCHC24, RRM2, PDILT, OCA2, LDB3, GCH1, TM4SF4, JAK3, SKAP1, RPS2, CD101, PIGR, SEMA4A, KCNF1, FMO1, GRP, SMC4, ROR1, NOX4, PRRT4, STMN2, CBLN1, PER3, CUX2, TK1, ABCC3, GAP43, C2CD4D, CCR8, MANF, RINL, PLPP2, CLDN1, SV2B, BATF2, TUBAL3, TYRP1, PTCHD1, NRXN1, SPAG5, PFKFB1, OSTC, SLC34A3, PCDH15, ALOX12, PIWIL2, FAM181A, CSMD3, NOS1, KLRG1, SYNM, COL9A1, CCK, INSYN2B, PYGB, TENT5B, SLA, PYGO1, GNLY, MAD1L1, NPTX1, HOXA3, ZNF267, CD68, LAPTM5, NUAK1, PSMB2, SACK1D, OPCML, NALCN, RBP3, TAGAP, BMAL1, JAM3, LRRTM4, FOXP2, RNASE1, RHOQ, DIXDC1, COL27A1, KLF9, AMOTL1, TMC8, CPED1, SLC16A6, RARRES1, APBB1, DGKG, NRXN3, GABRB2, RHOBTB2, SLITRK6, TRIM5, MPP2, TMEM184A, HSPD1, KIF11, NPTXR, LEP, WNT10B, SYT1, CD180, TEF, SLC4A7, POPDC2, PRKCH, CLEC12A, CCL5, AVPR2, PREX1, MUC4, RUNX1, CD27, KIF18B, PDE1C, LMNB1, TUBA8, PCDH20, ELAVL4, HMGB2, MFAP3L, HSPG2, LRAT, CCDC80, TACC2, PRKX, STARD9, FEN1, PLA2G4F, GPR55, PLA2G7, ARHGAP15, OVOL2, WNT1, TENT5C, GSAP, CRISPLD1, HMGA1, IYD, CENPM, GDPD2, MYBL2, FAM149A, TENM3, CRTAM, CBLN2, SH2D1A, FAT4, JPH1, FHOD3, SYDE2, IL27RA, OSBPL5, NCR1, CLCA4, SAMD9L, PPP1R12B, SLC24A3, SLFN11, LCT, CDKN1C, ADAM22, SH3KBP1, BRSK1, IFI30, ATP1A2, DOP1B, ZDHHC23, COL4A5, SH3TC2, IL12RB2, PRKCB, NPNT, HS6ST2, MYOCD, PSTPIP1, NPB, ADCYAP1, PLEKHO2, USP44, SYT8, ACAP1, PRKG2, TERF2IP, CERS1, AMZ1, SSC5D, COL21A1, NKG7, RPRM, PLCG2, AKR1B10, PLXDC2, NKX3-2, TXNDC5, SIDT1, KCNA3, PPP2R2C, CPNE6, RBFOX3, BIRC5, CARMIL2, TRHDE, ZNF214, TNN, ANKRD33B, FBXO32, RIPK3, CACNA1H, GAL, KLRC1, SMAD9, ANK3, CNTFR, ABCA8, MKI67, HMGCS1, CD53, KIF26A, PER1, MPP7, DAPP1, ADGRL3, CTSW, PPP1R16B, TMEM252, ITM2A, HEATR9, NAALADL1, ADH4, FNDC9, MAN2B2, SNX20, GALM, VARS1, WARS1, RGS14, TLR3, ICOSLG, EFNA1, TNFRSF9, RFX5, PEBP4, CD47, CPVL, GARNL3, MR1, CIDEA, ADGRB3, SIRPB1, PPP1R3B, CRYBG3, MGAM, ANK1, TREH, TRPC5, PAM, CDCA2, PIP4K2A, SPARCL1, SARDH, TMEM59L, SLC22A17, NHS, CLEC6A, CPM, KIFC1, LIN7A, HEY2, SEMA3E, ABCG5, KLHL26, SEPTIN6, SIT1, ADCY5, M6PR, SLITRK2, BTK, SLC1A1, RNASE6, TNFRSF18, CD40LG, FLACC1, ARHGAP45, CD160, PDE4C, LGI3, DBP, EGR2, VANGL2, MSRB3, LRFN2, DNMT1, NPC2, KY, HIF3A, MEGF10, XPNPEP2, SGCD, DKK3, CHRNB4, PXDN, NUP93, TNFAIP8, FHL1, SYT12, SLC7A5, SORD, GNAI1, PLD5, EML4, ZNF599, GPSM3, GLIPR1, DCLK1, CALCB, KANK1, PARP8, SLC7A14, STK4, GNG8, FMO2, CD247, AGTR1, EPHA7, PCTP, NLGN1, NLGN4X, REEP1, THBS2, JCAD, FYB1, PLPPR4, PNMA2, DACT3, TFAP2A, DGKB, GYG2, ZBTB47, TMC1, ZBP1, TDP1, GGT7, PSD4, CAMK2A, TOX, DIRAS2, ELOVL4, GFRA1, NTM, ITK, CCNB1, ITGAL, IRF4, EPN3, STC2, TGFB1, PPP1R1A, MYH11, GLRB, ARHGAP4, BMP3, PSME1, DNAH17, PDE3B, HECW1, PCLAF, MEIS3, LAX1, KCNH2, PACC1, ZCCHC12, MFNG, INPP5A, PDIA3, RFC4, SPN, PHOX2B, TRAF3IP3, EML6, FGD3, TSPO2, AQP3, DNAH6, NDC80, MYOM1, ANK2, CNTN5, SCN9A, ARHGEF17, RAB3C, NKD2, CALHM6, GPC3, ALDH1L1, CPEB1, GGTA1, GUCY1B1, LRRC75B, ATP2C2, PTPRD, CYFIP2, PLIN4, INSR, GRID2, GUCY1A1, CYSRT1, IRS2, LRP1B, FOXM1, MMP28, DOCK2, PALLD, SLC6A19, CALHM2, IFITM10, CD274, RADIL, HLF, ADAMTSL3, CACNA1C, ST6GALNAC1, BOLA3, WIPF1, CCDC7, CACNA1B, TOP2A, MCM6, PDGFD, CPS1, YAP1, EXOC6B, SACK1E, HSPB6, EOMES, EMILIN1, TSPOAP1, STAT4, CDC14A, GRIK4, ST6GALNAC5, RDH11, ALDH1L2, DUSP5, ASPM, ME1, DCP2, ALOX5AP, GCKR, SLC9B2, BCAS1, TMEM178B, ABCG8, CEND1, SCNN1G, MAOB, AKAP6, MYO3B, ADCY7, FEZ1, FAM124A, LCP2, ADTRP, DCST1, ATP1B3, KCNG3, CASP3, EPS8L3, TANK, OBSL1, LCK, NID1, SFN, CD48, HPS3, ARHGEF25, ATP8B4, SLITRK1, GJA1, EML1, SVIL, SLC7A9, GCG, DMBT1, CLDN5, SIK1, SEMA3A, FOLR2, BGN, CDC25B, CSRP1, EPHA4, CCDC136, PPM1L, LMOD1, BARD1, ADGRA2, HRH2, FAM171B, CACNA1E, POLE, CELF2, GPM6A, NPAS2, CD244, CHD5, AIM2, ARHGEF6, SGIP1, BCL11B, RAC2, SLC28A1, DSTN, ZWINT, LRFN4, PIK3CG, PLXNA4, PTN, CLIP3, RNF207, KDM4B, IFNG, PDZRN4, HDAC10, SUGCT, KCNK3, SDSL, FAM151A, FLNC, PER2, KCNJ13, HSP90B1, NPC1L1, ZNF462, NREP, CEP128, DDIT4L, PPP1R3C, RBL1, MOGAT1, TNFAIP3, CRACR2A, EPB41L1, KLRC2, ARHGAP6, LIMD2, SASH3, ANXA13, PHF19, CHI3L2, CYS1, TTC7B, CDH19, MARCHF1, GMFG, MICAL3, SIPA1L1, SLC20A2, TIGIT, CEP55, FER1L5, IL16, ARHGAP25, MAB21L2, TMEFF2, MAPK12, PTPN22, LY9, NR4A2, CDC45, GPR17, NLRC3, VWC2, KIF2C, CDK5R1, RYR3, CHL1, ASTN1, TSPAN18, NBL1, GLS, KLHL31, SHC3, FAXC, AFMID, PDIA6, ZNF488, PNMA1, CXCR6, TNFRSF4, MYRFL, IQGAP3, HMGN1, REEP6, ZNF385D, TESPA1, STIP1, CRELD2, E2F2, PRIMPOL, WFS1, PRICKLE2, PLA2G3, LYSMD2, EVI2B, TPM2
Column: 41598_2022_8255_MOESM8_ESM.xlsx-SuppTable5-Unnamed_1
Caption: 303 samples from 9**1**  Supplementary Tables

Paper: PMC8924212
